Gene lists read by software from the paper's tables and supplementary files (Rummagene). Names were converted to human gene symbols, whatever the organism studied; row order is not kept.

Genes (31): ACTA2, ACTB, CAV1, CCL2, CCN1, CCN2, CDH1, CDKN1A, CDKN2A, CSF1, CXCL1, CXCL12, CXCL2, CXCL8, CYP24A1, CYP27B1, DES, FAP, FGF2, FGF7, FN1, GAPDH, HAS2, HGF, IDO1, IGF2, IL1B, IL6, LAMA1, RPLP0, SDHA
Column: 12885_2024_11961_MOESM1_ESM.docx-2-Gene

Genes (31): MMP1, MMP11, MMP2, MMP3, MMP9, NFKB1, PDGFA, PDGFB, PDPN, PECAM1, PLAU, PTEN, PTGES2, PTGS2, RARA, RXRA, S100A4, SHH, SPARC, SPP1, TGFB1, TGFBR2, THBS1, THEM4, THY1, TIMP1, TNC, TP53, TSLP, VDR, VEGFA
Column: 12885_2024_11961_MOESM1_ESM.docx-2-Gene_1

Paper: PMC10868064
